Gene lists read by software from the paper's tables and supplementary files (Rummagene). Names were converted to human gene symbols, whatever the organism studied; row order is not kept.

Genes (25): ACVR2B, AMOT, ARFGAP2, ARHGEF11, ASB1, CELSR3, DCAF8, DCC, DYNC1LI2, FOXO3, GAPVD1, HIC2, INTS6, KLHDC10, LRRFIP1, MTMR10, SETD5, SLC2A1, SLC6A1, SOX5, STX16, TCF7L1, TMEM106B, VPS41, ZNF362
Column: 10434_2016_5133_MOESM3_ESM.docx-2-CDK19
Caption: Supplementary material 3 (DOCX 27 kb)

Genes (26): ANO1, ARHGAP5, ARHGEF40, CCNT2, CDC42BPA, CUX1, EIF4A2, FOXN3, GSK3B, HAO1, IQSEC1, KDM7A, KIF21B, MECP2, NFAT5, NMT2, PDE7B, PHF20L1, PHIP, RAB6B, RAPGEF5, SHANK2, SLC1A2, SOX4, UBN1, ZNF292
Column: 10434_2016_5133_MOESM3_ESM.docx-2-FXR1
Caption: Supplementary material 3 (DOCX 27 kb)

Paper: PMC5149564
